Paper: PMC10344898
Gene lists read by software from the paper's tables and supplementary files (Rummagene). Names were converted to human gene symbols, whatever the organism studied; row order is not kept.

Column: DataSheet1.PDF-0-Gene
Caption: Click here for additional data file
Genes (18): DLL3 CDKN2A ATM SLC6A8 ABCD1 ANKRD11 DES PURA CYP21A2 CREBBP CYP11B1 HEXB CHRNE TRIO CACNA1A TERT ABCC6 GRM6

Column: DataSheet1.PDF-1-INS
Caption: Click here for additional data file
Genes (6): RAX2 UMOD PKD1 LMNA SYNJ1 VHL

Column: DataSheet1.PDF-2-Gene
Caption: Click here for additional data file
Genes (20): SLC6A8 INS ATM ANKRD11 CDKN2A GRM6 PURA CHRNE DLL3 TRIO DES HEXB TERT CACNA1A LMNA ABCD1 CYP21A2 CREBBP ABCC6 CYP11B1

Column: DataSheet1.PDF-5-Unnamed_0
Caption: Click here for additional data file
Genes (8): EMX1 VEGFA DNMT1 EPHA3 RNF2 EPHA8 RUNX1 FANCF
